Paper: PMC4010121
Source: Rummagene, which extracts columns of genes from supplementary tables. Genes are given as human symbols even where the study used another organism, and not in the table's order.

Column: v1.xml-Table_1-Unnamed_0
Genes (7): C6, C9, C4A, C5, C2, C3, C7
